Paper: PMC7788839
Gene lists read by software from the paper's tables and supplementary files (Rummagene). Names were converted to human gene symbols, whatever the organism studied; row order is not kept.

Column: 12935_2020_1707_MOESM3_ESM.xlsx-Sheet1-TableS3_Primary_filter_via_univariate_Cox_regression_analysis_based_on_TCGA_dataset
Caption: highly correlated with the immune signature score in TCGA and METABRIC datasets, of which 88**3**  Additional file 3: TableS3. Primary filter via univariate Cox regression analysis based on TCGA dataset
Genes (608): ABCB1, ABCG1, ABI3, ABI3BP, ACAP1, ACP2, ACSL5, ACY3, ADA, ADAM28, ADD3, ADM, ADPGK, ADRB2, AGMAT, AIF1, AIM2, AKNA, ALDH1A1, ALOX5AP, AMPD1, ANGPTL4, ANKRD22, ANKRD55, APBB1IP, APLN, APOBEC3C, APOBEC3G, APOBEC3H, APOL1, ARHGAP15, ARHGAP25, ARHGAP30, ARHGAP9, ARHGDIB, ARHGEF3, ARHGEF6, ARRDC5, ASPHD2, ATG16L2, ATL1, ATP2A3, ATP6V1B2, B2M, BANK1, BATF2, BCL2, BFSP1, BHLHE22, BIN1, BIRC3, BLK, BST2, BTG2, BTLA, BTN3A1, BTN3A2, BTN3A3, C1S, C1orf162, C3, CACNB3, CADM3, CAMK4, CARD11, CARD16, CASP4, CBLN3, CBX7, CCDC69, CCL13, CCL15, CCL17, CCL18, CCL19, CCL22, CCL25, CCL4, CCL4L2, CCL5, CCND2, CCR2, CCR4, CCR6, CCR7, CD14, CD160, CD19, CD1B, CD1C, CD2, CD200R1, CD226, CD244, CD247, CD27, CD274, CD28, CD300A, CD33, CD37, CD38, CD3D, CD3E, CD3G, CD4, CD40, CD40LG, CD48, CD5, CD52, CD53, CD6, CD69, CD74, CD79A, CDC42SE2, CDX1, CETP, CFB, CFP, CH25H, CLEC10A, CLEC12A, CLEC1A, CLEC4A, CLEC9A, CLIC5, CLNK, CMKLR1, CNIH3, CNOT6L, COL6A6, CORO1A, CPNE5, CPVL, CR1, CR2, CSF2RA, CST3, CST7, CTLA4, CTSC, CTSW, CTSZ, CUX2, CXCL10, CXCL11, CXCL12, CXCL13, CXCL9, CXCR3, CXCR6, CYBB, CYFIP2, CYSLTR1, CYTH1, CYTIP, DEF6, DENND1C, DENND4A, DERL3, DEXI, DIAPH1, DNASE1L3, DOCK10, DOCK11, DOCK2, DOK2, DPEP2, DPYD, DRAM1, DTHD1, DUSP5, EAF2, EFHD2, EGFL6, EIF4E3, ELMO1, ENPP2, ENTPD1, EOMES, EPHB4, EPN2, EPSTI1, ERAP2, ESR2, ETS1, ETV7, EVI2A, EVI2B, EVL, F5, FAM111A, FAM20A, FAM78A, FASLG, FBP1, FBXL2, FCER2, FCN1, FCRL3, FCRL5, FGD2, FGD3, FGL2, FGR, FLT3, FMNL1, FUCA1, FUT7, FXYD2, GAB3, GBP1, GBP2, GBP4, GBP5, GBP6, GCH1, GHRL, GIMAP2, GIMAP4, GIMAP5, GIMAP6, GIMAP7, GIT2, GMFG, GNAI2, GNG2, GNGT2, GNLY, GP1BA, GPA33, GPBAR1, GPHRA, GPR18, GPR55, GPRIN3, GPSM1, GPSM3, GRAP2, GRK6, GTSF1, GTSF1L, GYPC, GZMA, GZMB, GZMH, GZMK, GZMM, HCLS1, HCST, HELB, HHEX, HK3, HLA-B, HLA-C, HLA-DMA, HLA-DMB, HLA-DOA, HLA-DOB, HLA-DPA1, HLA-DPB1, HLA-DQA1, HLA-DQB1, HLA-DRA, HLA-E, HLA-F, HOXC13, HSD11B1, HVCN1, ICAM2, ICAM3, ICOS, IDO1, IDO2, IFFO1, IFI16, IFI27, IFI35, IFI44, IFI44L, IFIH1, IFITM1, IFNG, IGFLR1, IGLL1, IGSF6, IKZF3, IL10RA, IL15, IL16, IL18BP, IL18R1, IL18RAP, IL21R, IL2RG, IL33, IL6ST, IL7, IL7R, IL9R, INPP4B, INPP5D, INSL3, IQGAP2, IRAK3, IRF1, IRF2, IRF4, IRF7, IRF9, ISCU, ITGA4, ITGB7, ITK, ITM2A, ITPR1, ITPRIPL1, JAK2, KBTBD8, KCNA3, KEL, KIF17, KIF21B, KIR2DL4, KIR3DL1, KIR3DL2, KLHL6, KLRB1, KLRC1, KLRD1, KLRF1, KLRG1, LAG3, LAMP3, LAP3, LCP1, LCP2, LEF1, LGALS2, LILRB3, LNPEP, LPAR6, LPXN, LRRC8C, LRRN3, LST1, LTA, LTA4H, LTB, LY9, LYN, LYZ, MAN2B1, MATK, MBP, MCOLN2, MCTP1, MEF2C, MEI1, MEOX1, MFAP4, MICAL1, MNDA, MPEG1, MR1, MS4A6A, MVP, MYD88, MYO1F, MYO1G, MYO7A, MZB1, NCF1, NCKAP1L, NCR3, NFKB2, NFKBIA, NKG7, NLRC4, NLRC5, NPL, NR3C1, NUAK2, NUB1, OAS2, OTOF, OVOL2, P2RX1, P2RY10, P2RY13, P2RY14, P2RY6, P2RY8, P4HA1, PAG1, PAPLN, PARM1, PARP12, PARP14, PARP15, PARP9, PARVG, PATL2, PDCD1, PECAM1, PERP, PEX7, PHF11, PI16, PIK3IP1, PIM2, PKHD1L1, PLA1A, PLA2G4C, PLA2G7, PLCG2, PLCL2, PLEKHA2, PLEKHO1, PNOC, POMT2, POU2AF1, POU2F2, PPFIA4, PPP1R16B, PPP2R2B, PPP3CC, PPP6R1, PRDM1, PRDM8, PRF1, PRKAB2, PRKCB, PRKCH, PRR5L, PSD4, PSMB8, PSMB9, PSME1, PSME2, PSTPIP1, PTAFR, PTGDS, PTGER4, PTK2B, PTPN22, PTPN7, PTPRC, PYHIN1, RAB37, RAB8A, RAB8B, RAC2, RAMP3, RAPGEF6, RASAL3, RASGRP2, RASGRP3, RASSF2, RASSF5, RBP5, RCN2, REM1, RFTN1, RGL4, RGS18, RHOF, RIPK3, RNASE6, RNF125, RNF166, RNF213, RSPO3, RUNX3, S1PR1, S1PR4, SAMD3, SASH3, SEL1L3, SELE, SELL, SELP, SELPLG, SEMA4D, SERPINA1, SERPING1, SETX, SH2B3, SH2D1A, SH2D3C, SH3KBP1, SIDT1, SIGLEC8, SIPA1, SIRPG, SIT1, SLA, SLA2, SLAMF1, SLAMF7, SLC18A1, SLC25A4, SLC27A2, SLC40A1, SLC9A9, SLFN11, SMAP2, SNX10, SNX20, SOCS1, SP100, SP140, SPIB, SPINK1, SPOCK2, SRGN, ST3GAL2, ST3GAL5, ST6GALNAC4, ST8SIA4, STAMBPL1, STARD5, STAT1, STAT2, STAT4, STAT5A, STK17B, STK4, STX11, SYK, SYT11, TAGAP, TAP1, TAP2, TAPBP, TAPBPL, TBC1D10C, TBC1D2B, TCF7, TCL1A, TESC, TGFBR2, TGM2, THEMIS, TIFAB, TIGIT, TLR10, TLR8, TMC8, TMEM140, TMEM156, TMEM163, TNFAIP3, TNFAIP8, TNFRSF13C, TNFRSF14, TNFRSF17, TNFRSF1B, TNFRSF25, TNFRSF8, TNFRSF9, TNFSF13B, TNFSF14, TNIP1, TOX, TOX2, TPK1, TRAF1, TRAF3IP3, TRAFD1, TRANK1, TRAT1, TRIM21, TRIM69, TRPV2, TSHR, TSPAN32, TTLL1, TUBA1A, TXK, TXNDC11, TXNIP, UBASH3A, UBD, UBE2L6, VAMP1, VAV1, VCAM1, VPREB3, VPS13C, WARS1, WAS, WDFY1, WIPF1, XAF1, XCL1, XRN1, ZAP70, ZBED2, ZEB2, ZFYVE26, ZNF671, ZNF683, ZNF80, ZNF831, ZNFX1

Column: 12935_2020_1707_MOESM2_ESM.xlsx-Sheet1-TableS2_overlapping_genes_inTCGA_and_METABRIC
Caption: signature score in TCGA and METABRIC datasets, of which 883 were overlapped (Additional file **2**)  Additional file 2: Table S2. Overlapping genes inTCGA and METABRIC
Genes (880): ABCA6, ABCB1, ABCG1, ABI3, ABI3BP, ACAP1, ACP2, ACP5, ACSL5, ACY3, ADA, ADAM19, ADAM28, ADAM8, ADAMDEC1, ADAP2, ADD3, ADM, ADORA2A, ADPGK, ADRB2, AGMAT, AIF1, AIM2, AKNA, ALDH1A1, ALDH2, ALOX5, ALOX5AP, AMPD1, AMPD3, ANGPTL4, ANKRD22, ANKRD29, ANKRD55, APBB1IP, APLN, APOBEC3C, APOBEC3F, APOBEC3G, APOBEC3H, APOC1, APOE, APOL1, ARAP1, ARHGAP15, ARHGAP25, ARHGAP30, ARHGAP4, ARHGAP9, ARHGDIB, ARHGEF1, ARHGEF3, ARHGEF6, ARRB2, ARRDC5, ASGR2, ASPHD2, ATG16L2, ATL1, ATP2A3, ATP6V1B2, B2M, BANK1, BATF, BATF2, BCL11B, BCL2, BFSP1, BHLHE22, BIN1, BIRC3, BLK, BNIP3, BST2, BTG2, BTK, BTLA, BTN3A1, BTN3A2, BTN3A3, C1QA, C1QB, C1QC, C1S, C1orf162, C1orf54, C2, C3, C7, CACNB3, CADM3, CAMK4, CARD11, CARD16, CASP1, CASP4, CBLN3, CBX7, CCDC69, CCDC88B, CCL13, CCL15, CCL17, CCL18, CCL19, CCL21, CCL22, CCL25, CCL4, CCL4L2, CCL5, CCL8, CCND2, CCR1, CCR2, CCR4, CCR6, CCR7, CD14, CD160, CD163, CD19, CD1B, CD1C, CD2, CD200, CD200R1, CD22, CD226, CD244, CD247, CD27, CD274, CD28, CD300A, CD33, CD37, CD38, CD3D, CD3E, CD3G, CD4, CD40, CD40LG, CD48, CD5, CD52, CD53, CD55, CD6, CD69, CD7, CD70, CD72, CD74, CD79A, CD79B, CD80, CD84, CD86, CD8A, CD8B, CDC42SE2, CDX1, CELF2, CELSR2, CETP, CFAP96, CFB, CFP, CH25H, CHN2, CLEC10A, CLEC12A, CLEC1A, CLEC4A, CLEC4C, CLEC9A, CLIC5, CLNK, CMKLR1, CNIH3, CNOT6L, COL6A6, CORO1A, COXFA4L3, CPNE5, CPVL, CR1, CR2, CRLF3, CSF1R, CSF2RA, CSF3R, CSK, CST3, CST7, CTC1, CTLA4, CTSC, CTSW, CTSZ, CUX2, CXCL10, CXCL11, CXCL12, CXCL13, CXCL9, CXCR3, CXCR5, CXCR6, CXorf38, CXorf65, CYBA, CYBB, CYFIP2, CYP2S1, CYSLTR1, CYTH1, CYTIP, DDX60, DEF6, DENND1C, DENND2D, DENND3, DENND4A, DERL3, DEXI, DGKA, DHRS9, DHX58, DIAPH1, DNAL4, DNASE1L3, DOCK10, DOCK11, DOCK2, DOCK8, DOK2, DOK3, DPEP2, DPT, DPYD, DRAM1, DTHD1, DUSP5, EAF2, EFHD2, EGFL6, EIF4E3, ELF4, ELMO1, EMP3, ENPP2, ENTPD1, EOMES, EPHB4, EPN2, EPSTI1, ERAP2, ESM1, ESR2, ETS1, ETV7, EVI2A, EVI2B, EVL, EXOC3L4, F5, FAM111A, FAM117A, FAM20A, FAM78A, FASLG, FBP1, FBXL2, FBXO6, FCER1G, FCER2, FCHSD2, FCN1, FCRL3, FCRL5, FERMT3, FGD2, FGD3, FGFRL1, FGL2, FGR, FKBP11, FKBP15, FLT3, FMNL1, FNBP1, FOLR2, FPR3, FUCA1, FUT7, FXYD2, GAB3, GALM, GAPT, GBE1, GBP1, GBP2, GBP4, GBP5, GBP6, GCH1, GHRL, GIMAP2, GIMAP4, GIMAP5, GIMAP6, GIMAP7, GIT2, GLCCI1, GLRX, GMFG, GMIP, GNAI2, GNG2, GNG8, GNGT2, GNLY, GP1BA, GPA33, GPBAR1, GPHRA, GPR132, GPR18, GPR183, GPR55, GPR65, GPR82, GPRIN3, GPSM1, GPSM3, GRAP, GRAP2, GRK6, GTSF1, GTSF1L, GYPC, GZMA, GZMB, GZMH, GZMK, GZMM, HCLS1, HCST, HELB, HHEX, HK3, HLA-B, HLA-C, HLA-DMA, HLA-DMB, HLA-DOA, HLA-DOB, HLA-DPA1, HLA-DPB1, HLA-DQA1, HLA-DQB1, HLA-DRA, HLA-E, HLA-F, HLA-G, HOXC13, HSD11B1, HTRA4, HVCN1, ICAM2, ICAM3, ICOS, IDO1, IDO2, IFFO1, IFI16, IFI27, IFI30, IFI35, IFI44, IFI44L, IFIH1, IFIT2, IFIT3, IFITM1, IFNG, IGFLR1, IGLL1, IGSF6, IKBKE, IKZF3, IL10RA, IL12RB1, IL15, IL15RA, IL16, IL18BP, IL18R1, IL18RAP, IL21R, IL2RA, IL2RG, IL32, IL33, IL3RA, IL4R, IL6ST, IL7, IL7R, IL9R, INPP4B, INPP5D, INSL3, IPCEF1, IQGAP2, IRAG2, IRAK3, IRF1, IRF2, IRF4, IRF7, IRF8, IRF9, ISCU, ISG20, ITGA4, ITGAD, ITGAX, ITGB2, ITGB7, ITK, ITM2A, ITPR1, ITPRIPL1, JAK2, KBTBD8, KCNA3, KCTD12, KEL, KIF17, KIF21B, KIR2DL4, KIR3DL1, KIR3DL2, KLHL6, KLRB1, KLRC1, KLRC3, KLRD1, KLRF1, KLRG1, LAG3, LAIR1, LAIR2, LAMP3, LAP3, LAPTM5, LAT, LAT2, LBH, LCK, LCNL1, LCP1, LCP2, LEF1, LGALS2, LGALS9B, LGALS9C, LILRA5, LILRB1, LILRB3, LILRB4, LMO2, LNPEP, LPAR6, LPXN, LRRC1, LRRC25, LRRC8C, LRRN3, LSP1, LST1, LTA, LTA4H, LTB, LY86, LY9, LY96, LYL1, LYN, LYSMD2, LYZ, MAF, MAL, MAN1C1, MAN2B1, MAP3K14, MAP4K1, MATCAP2, MATK, MBP, MCOLN2, MCTP1, MEF2C, MEI1, MEOX1, MFAP4, MGAT1, MICAL1, MIF, MLKL, MNDA, MORN2, MPEG1, MPP1, MR1, MS4A4A, MS4A6A, MS4A7, MVP, MX1, MX2, MYD88, MYO1F, MYO1G, MYO7A, MZB1, N4BP2L1, NAALADL1, NADK, NAIP, NCF1, NCF4, NCKAP1L, NCR3, NECAP2, NELL2, NFKB1, NFKB2, NFKBIA, NGEF, NKG7, NLRC4, NLRC5, NLRP1, NLRP3, NLRP7, NPL, NR1H3, NR3C1, NUAK2, NUB1, OAS2, OASL, OGT, OTOF, OVOL2, P2RX1, P2RX5, P2RY10, P2RY12, P2RY13, P2RY14, P2RY6, P2RY8, P4HA1, PADI4, PAG1, PAPLN, PARM1, PARP10, PARP11, PARP12, PARP14, PARP15, PARP9, PARVG, PATL2, PDCD1, PDE3B, PECAM1, PERP, PEX7, PHF11, PI16, PIK3AP1, PIK3CD, PIK3IP1, PILRA, PIM2, PIP4K2A, PKHD1L1, PLA1A, PLA2G4C, PLA2G7, PLAC8, PLCB2, PLCG2, PLCL2, PLEK, PLEKHA2, PLEKHO1, PLEKHO2, PLXNC1, PML, PNCK, PNOC, POMT2, POU2AF1, POU2F2, PPFIA4, PPM1K, PPM1M, PPP1R16B, PPP2R2B, PPP3CC, PPP6R1, PRAM1, PRDM1, PRDM8, PREX1, PRF1, PRKAB2, PRKCB, PRKCH, PRKD2, PRR5L, PSAP, PSD4, PSMB10, PSMB8, PSMB9, PSME1, PSME2, PSTPIP1, PTAFR, PTCRA, PTGDR, PTGDS, PTGER4, PTK2B, PTPN22, PTPN6, PTPN7, PTPRC, PTPRE, PTPRO, PYHIN1, RAB33A, RAB37, RAB8A, RAB8B, RAC2, RAMP3, RAPGEF1, RAPGEF6, RASAL3, RASGRP2, RASGRP3, RASSF2, RASSF4, RASSF5, RBP5, RBPJ, RCN2, RCSD1, REC8, RELB, REM1, RFTN1, RFX5, RGL4, RGS18, RGS19, RHOF, RHOG, RILPL2, RIPK3, RNASE6, RNF125, RNF152, RNF166, RNF213, RSPO3, RTP4, RUNX3, S1PR1, S1PR4, SAMD3, SAMSN1, SASH3, SCARA5, SEL1L3, SELE, SELL, SELP, SELPLG, SEMA4D, SEMA6C, SERPINA1, SERPINB1, SERPING1, SETDB2, SETX, SH2B3, SH2D1A, SH2D2A, SH2D3C, SH3BGRL3, SH3KBP1, SH3RF1, SH3TC1, SIDT1, SIGLEC8, SIPA1, SIRPG, SIT1, SKAP1, SLA, SLA2, SLAMF1, SLAMF7, SLC15A3, SLC17A9, SLC18A1, SLC24A4, SLC25A4, SLC27A2, SLC2A1, SLC2A6, SLC31A2, SLC40A1, SLC4A3, SLC7A7, SLC8A1, SLC9A9, SLCO2B1, SLFN11, SMAP2, SMTN, SNX10, SNX20, SOCS1, SP100, SP110, SP140, SPI1, SPIB, SPINK1, SPNS3, SPOCK2, SPON2, SRGN, ST3GAL2, ST3GAL5, ST6GALNAC4, ST8SIA4, STAB1, STAMBPL1, STAP1, STARD5, STAT1, STAT2, STAT4, STAT5A, STK10, STK17B, STK4, STRA6, STX11, SUCNR1, SUSD3, SYK, SYT11, SYTL3, TAGAP, TAP1, TAP2, TAPBP, TAPBPL, TBC1D10C, TBC1D2B, TBXAS1, TCF7, TCIRG1, TCL1A, TDRD7, TESC, TET1, TEX11, TGFBR2, TGM2, THEMIS, TIFAB, TIGIT, TIMD4, TLR10, TLR7, TLR8, TMC8, TMEM106A, TMEM119, TMEM140, TMEM156, TMEM163, TMEM17, TMEM176A, TMEM176B, TNFAIP3, TNFAIP8, TNFRSF13B, TNFRSF13C, TNFRSF14, TNFRSF17, TNFRSF1B, TNFRSF25, TNFRSF4, TNFRSF8, TNFRSF9, TNFSF13B, TNFSF14, TNIP1, TOX, TOX2, TPK1, TRAF1, TRAF3, TRAF3IP3, TRAFD1, TRANK1, TRAT1, TRIM21, TRIM38, TRIM69, TRPV2, TSHR, TSPAN32, TSPAN6, TTLL1, TUBA1A, TXK, TXNDC11, TXNIP, TYMP, TYROBP, UBASH3A, UBD, UBE2L6, UCP2, UGCG, UNC119B, VAMP1, VAMP5, VAV1, VCAM1, VPREB3, VPS13C, WARS1, WAS, WDFY1, WIPF1, XAF1, XCL1, XIRP1, XRN1, ZAP70, ZBED2, ZBTB32, ZEB2, ZFYVE26, ZNF101, ZNF671, ZNF683, ZNF80, ZNF831, ZNFX1

Column: 12935_2020_1707_MOESM7_ESM.xlsx-Sheet1-TableS5_Spearman_correlation_in_TCGA_and_METABRIC_R_0_3
Caption: genes correlated with PPP2R2B expression (Spearman R > 0.3) in TCGA (821genes; Additional file **7**)  Additional file 7: TableS5. Spearman correlation in TCGA and METABRIC (R>0.3)
Genes (816): ABCB1, ABCD2, ABCG1, ABI3, ACAP1, ACOD1, ACP5, ACSL5, ACY3, ADA2, ADAM23, ADAM28, ADAMDEC1, ADAP2, ADGRE2, ADGRE5, ADGRG5, AGAP2, AIF1, AIM2, AKAP5, AKNA, ALDH1A1, ALOX5, ALOX5AP, AMPD1, AMPD3, ANKRD22, ANKRD44, AOAH, APBB1IP, APOBEC3D, APOBEC3G, APOBEC3H, APOC1, APOL1, APOL2, APOL3, APOL4, APOL6, ARHGAP15, ARHGAP25, ARHGAP26, ARHGAP30, ARHGAP9, ARHGDIB, ARHGEF6, ARRDC5, ASB2, ASGR2, ASPHD2, B2M, BANK1, BCL11B, BCL2A1, BFSP2, BIRC3, BLK, BTG1, BTK, BTLA, BTN3A1, BTN3A3, C11orf21, C16orf54, C1QA, C1QB, C1QC, C1S, C1orf162, C2, C3AR1, C4orf50, C5orf15, C5orf58, CAB39, CACNA1E, CALCOCO2, CALHM6, CAMK1G, CAMK4, CANX, CAPZA1, CARD11, CASP4, CASP5, CASS4, CCDC141, CCDC152, CCDC170, CCDC69, CCL1, CCL13, CCL17, CCL18, CCL22, CCL23, CCL25, CCL3, CCL4, CCL4L2, CCL5, CCND2, CCR2, CCR4, CCR5, CCR6, CCR7, CCR8, CCR9, CCRL2, CD101, CD163, CD19, CD1B, CD1C, CD1D, CD1E, CD2, CD200R1, CD209, CD226, CD244, CD247, CD27, CD274, CD28, CD300C, CD300LF, CD33, CD37, CD38, CD3D, CD3E, CD3G, CD4, CD40, CD40LG, CD47, CD48, CD5, CD52, CD53, CD6, CD69, CD7, CD72, CD74, CD79A, CD79B, CD80, CD84, CD86, CD8A, CD8B, CD96, CDC42SE2, CEACAM21, CEACAM4, CELF2, CEP120, CERKL, CFAP54, CHIT1, CHN2, CHST11, CIBAR2, CIITA, CLEC10A, CLEC12A, CLEC12B, CLEC17A, CLEC2B, CLEC2D, CLEC4A, CLEC4C, CLEC4D, CLEC4E, CLEC6A, CLEC9A, CLIC2, CLIC5, CLINT1, CLK4, CLNK, CMKLR1, CNOT6L, CNR2, COL6A5, COL6A6, CORO1A, CPA6, CPVL, CR1, CR1L, CREBRF, CRTAM, CRYBA4, CSF1, CSF1R, CSF2, CSF2RB, CST7, CTLA4, CTSC, CTSS, CTSW, CUX2, CXCL10, CXCL11, CXCL13, CXCL9, CXCR3, CXCR5, CXCR6, CXorf65, CYBB, CYLD, CYSLTR1, CYSLTR2, CYTH4, CYTIP, DAZL, DBH, DCTN4, DENND4A, DERL3, DHRS9, DIPK1A, DMXL2, DNAJC5B, DNASE1L3, DOCK10, DOCK2, DOCK8, DOK2, DOK3, DPEP2, DPYD, DRAM1, DTHD1, EAF2, EBI3, EDARADD, EGFL6, EIF4E3, ELL2, EMB, EMP3, EOMES, EPSTI1, ERAP1, ETS1, EVI2A, EVI2B, F5, FAM163B, FAM177B, FAM78A, FASLG, FBP1, FCER1G, FCER2, FCGR1A, FCGR2A, FCGR2B, FCGR3A, FCGR3B, FCHSD2, FCMR, FCN1, FCRL1, FCRL2, FCRL3, FCRL5, FCRL6, FCRLA, FERMT3, FGD2, FGD3, FGL2, FGR, FKBP15, FKBP5, FLI1, FLT3, FLT3LG, FMNL1, FNBP1, FOLR2, FOXB1, FOXP3, FPR3, FUCA1, FUT7, FYB1, GAB3, GAPT, GBP1, GBP2, GBP4, GBP5, GBP6, GCH1, GCSAM, GDPD4, GFI1, GFI1B, GIMAP1, GIMAP2, GIMAP4, GIMAP5, GIMAP6, GIMAP7, GIMAP8, GIPR, GLB1L3, GLE1, GLT1D1, GLUL, GM2A, GMFG, GNG2, GNGT2, GNLY, GP1BA, GPA33, GPR141, GPR15, GPR155, GPR171, GPR174, GPR18, GPR31, GPR65, GPR82, GPRIN3, GPSM3, GRAMD1B, GRAP2, GRB2, GRIN3A, GRK3, GSAP, GSDMA, GZMA, GZMB, GZMH, GZMK, GZMM, HAVCR1, HAVCR2, HCK, HCLS1, HCST, HEATR9, HERPUD1, HK3, HLA-DMA, HLA-DMB, HLA-DOA, HLA-DPA1, HLA-DPB1, HLA-DQA1, HLA-DQA2, HLA-DQB1, HLA-DQB2, HLA-DRA, HLA-DRB1, HLA-DRB5, HLA-E, HMSD, HPGD, HS3ST3B1, HSD11B1, HSD17B11, HSF5, HSH2D, HTR3E, HTRA4, HVCN1, ICAM3, ICOS, IDO1, IDO2, IFI30, IFNG, IGFLR1, IGLL1, IGLL5, IGSF6, IKZF1, IKZF3, IL10, IL10RA, IL12B, IL12RB1, IL13, IL15, IL16, IL18BP, IL18R1, IL18RAP, IL21, IL21R, IL23R, IL24, IL26, IL2RA, IL2RB, IL2RG, IL40, IL5RA, IL7, IL7R, IL9R, INPP5D, INSL3, IPCEF1, IRAG2, IRF1, IRF4, IRF8, ISCU, ITGA4, ITGAD, ITGAE, ITGAL, ITGAM, ITGAX, ITGB2, ITGB7, ITIH1, ITK, ITM2A, ITM2B, JADE2, JAK2, JAK3, JAKMIP1, JAKMIP2, JAML, JCHAIN, KAT2B, KCNA3, KCNAB2, KCNJ10, KCNK13, KCNMA1, KEL, KIF21B, KIR2DL1, KIR2DL3, KIR2DL4, KIR3DL1, KIR3DL2, KLHL6, KLRB1, KLRC1, KLRC2, KLRC3, KLRC4, KLRC4-KLRK1, KLRD1, KLRF1, KLRK1, LACTB, LAG3, LAIR1, LAIR2, LAP3, LAPTM5, LAT2, LAX1, LCK, LCP1, LCP2, LEF1, LILRA1, LILRA4, LILRA6, LILRB1, LILRB2, LILRB3, LILRB4, LIPC, LPAR6, LPXN, LRRC2, LRRC25, LRRK2, LRRN3, LST1, LTA, LTA4H, LTB, LY86, LY9, LY96, LYZ, MAP4K1, MAPK9, MAT2B, MAX, MCOLN2, MEFV, MEI1, MEP1A, MFNG, MGAT4A, MILR1, MNDA, MPEG1, MPP1, MRC1, MREG, MS4A1, MS4A4A, MS4A6A, MS4A7, MYH6, MYLIP, MYO1A, MYO1F, MYO1G, MYO7A, MZB1, NAIP, NCF1, NCF2, NCF4, NCKAP1L, NCR1, NCR3, NFAM1, NFATC2, NKG7, NLRC3, NLRC4, NLRC5, NLRP3, NME8, NPL, NR3C1, NUB1, NUGGC, OR2I1, OR52N4, OTULINL, P2RX1, P2RY10, P2RY12, P2RY13, P2RY14, P2RY8, PAG1, PARP14, PARP15, PARP8, PATL2, PCED1B, PDCD1, PDCD1LG2, PDE6G, PEAK3, PIK3AP1, PIK3CG, PIK3R5, PIK3R6, PILRA, PIM2, PIPOX, PLA2G2D, PLA2G7, PLAC8, PLCL2, PLCXD2, PLEK, PLEKHG7, PLEKHO2, PMCH, PNOC, POU2AF1, POU2F2, POU3F1, PPP1R16B, PRAM1, PRDM1, PRDM8, PRF1, PRKCB, PRKCH, PRKCQ, PROX2, PSMB10, PSMB9, PSME1, PSME2, PSTPIP1, PTAFR, PTCRA, PTGDR, PTGER4, PTK2B, PTPN22, PTPN7, PTPRC, PTPRJ, PTPRO, PWWP2A, PYHIN1, RAB27A, RAB33A, RAB37, RAB39B, RAB8B, RAC2, RAP1A, RAPGEF6, RASAL3, RASGRP4, RASSF5, RCBTB2, RCSD1, RESF1, RFTN1, RGL4, RGS18, RHBDD1, RHOH, RIMBP3, RIPOR2, RNASE6, RNF145, RNF157, RTN1, RTP5, S1PR4, SAMD3, SAMD9L, SAMHD1, SAMSN1, SASH3, SCIMP, SCML4, SEC14L1, SELL, SELPLG, SEMA4D, SEPTIN1, SEPTIN6, SERPINA1, SERPINB1, SFXN1, SGPP1, SH2D1A, SH2D1B, SHD, SHISAL2A, SIGLEC10, SIGLEC6, SIGLEC7, SIGLEC9, SIRPB1, SIRPB2, SIRPD, SIRPG, SIT1, SKAP1, SLA, SLA2, SLAMF1, SLAMF6, SLAMF7, SLAMF8, SLC12A3, SLC14A1, SLC24A4, SLC27A2, SLC47A1, SLC6A12, SLC7A7, SLC8A1, SLC9A9, SLCO2B1, SLFN11, SLFN12L, SLFN14, SMAP2, SMPD3, SMPDL3A, SNAI3, SNX10, SNX20, SOD2, SP140, SPCS3, SPI1, SPN, SPOCK2, SPPL2A, SRGN, SSTR3, ST18, ST3GAL5, ST8SIA4, STAC3, STAMBPL1, STAP1, STAT1, STAT4, STIM2, STK10, STK17A, STK17B, STK4, STX11, SUCNR1, SULT1C2, SYK, TAGAP, TAP1, TASL, TBC1D10C, TBX21, TBXAS1, TCL1A, TDO2, TENT5C, TESC, TESPA1, TFEC, TGM2, THEMIS, TIFAB, TIGIT, TIPE2, TLR10, TLR4, TLR7, TLR8, TM6SF1, TMC8, TMCC3, TMEM150B, TMEM156, TMEM163, TMEM229B, TMEM236, TMEM244, TMEM273, TMIGD2, TMTC1, TNFAIP8, TNFRSF13B, TNFRSF17, TNFRSF1B, TNFRSF8, TNFRSF9, TNFSF13B, TNFSF14, TNFSF8, TNIP3, TOX, TOX2, TPK1, TPST2, TRAF1, TRAFD1, TRAT1, TREML2, TRIM14, TRIM21, TRIM22, TRIM69, TRPA1, TRPV2, TSHR, TSPAN32, TTBK1, TTC16, TTC24, TTLL6, TVP23A, TXK, TYROBP, UBASH3A, UBD, UBE2L6, UBLCP1, USP15, UTS2, UTS2B, VAV1, VCAM1, VNN2, VOPP1, VSIR, WARS1, WAS, WDFY4, WIPF1, XCL1, XCL2, XCR1, XPC, ZAP70, ZBED2, ZBP1, ZC3H12D, ZNF215, ZNF385B, ZNF683, ZNF80, ZNF804A, ZNF831

Column: 12935_2020_1707_MOESM7_ESM.xlsx-Sheet1-Unnamed_3
Caption: genes correlated with PPP2R2B expression (Spearman R > 0.3) in TCGA (821genes; Additional file **7**)  Additional file 7: TableS5. Spearman correlation in TCGA and METABRIC (R>0.3)
Genes (730): ABCA1, ABCA6, ABCB1, ABHD14A, ABI3, ABI3BP, ABTB3, ACAP1, ACKR1, ACSL4, ACSL5, ADAM19, ADAM28, ADAM7, ADAMDEC1, ADORA2A, ADRB2, AIF1, AIM2, AKNA, ALDH1A1, ALOX5, ALOX5AP, AMPD1, AMPD3, ANKRD12, ANKRD29, ANKRD55, ANXA2R, AP1S2, APBB1IP, APOBEC3C, APOBEC3F, APOBEC3G, APOBEC3H, ARHGAP15, ARHGAP17, ARHGAP25, ARHGAP30, ARHGAP31, ARHGAP4, ARHGAP45, ARHGAP9, ARHGDIB, ARHGEF3, ARHGEF6, ARID3B, ARL6IP5, ARRDC5, ASB16, ASGR2, ASPHD2, ATP6V1B2, ATP8B2, B2M, BANK1, BASP1, BATF, BATF3, BCL11B, BHLHE22, BIN1, BIRC3, BLK, BMAL1, BNIP2, BTG2, BTK, BTLA, BTN3A1, BTN3A2, BTN3A3, C1QA, C1QB, C1QC, C1S, C1orf162, C1orf54, C2, CA11, CALHM6, CAMK1G, CAMK4, CANX, CARD11, CARD16, CARMIL2, CASP1, CASP4, CBLN3, CBX7, CCDC32, CCDC50, CCDC88B, CCL13, CCL17, CCL19, CCL21, CCL22, CCL23, CCL4, CCL5, CCM2, CCND2, CCNDBP1, CCR2, CCR4, CCR6, CCR7, CD14, CD160, CD19, CD1B, CD1C, CD2, CD200, CD200R1, CD226, CD247, CD27, CD274, CD28, CD33, CD37, CD38, CD3D, CD3E, CD3G, CD4, CD40, CD40LG, CD48, CD5, CD52, CD53, CD6, CD69, CD7, CD72, CD74, CD79A, CD79B, CD83, CD84, CD86, CD8A, CD8B, CDC42SE2, CDK12, CELF2, CH25H, CHKB, CHM, CHN2, CHST7, CLEC10A, CLEC12A, CLEC1A, CLEC4A, CLEC4C, CLIC5, CLNK, CMKLR1, COL6A6, COQ10A, CORO1A, CPED1, CPNE5, CPVL, CR1, CR2, CRACR2A, CREBRF, CRLF3, CSF1R, CSF2RA, CST3, CST7, CTLA4, CTSC, CTSH, CTSW, CXCL10, CXCL13, CXCL9, CXCR3, CXCR5, CXCR6, CYBA, CYBB, CYFIP2, CYSLTR1, CYTH1, CYTIP, DCANP1, DEF6, DENND1C, DENND2D, DENND3, DENND5B, DGKA, DHRS9, DNAJB9, DNASE1L3, DOCK10, DOCK11, DOCK2, DOCK8, DOK2, DOK3, DPEP2, DPYD, DRAM1, DTHD1, EAF2, EFHD2, EIF4E3, ELMO1, EMILIN2, EMP3, ENPP2, ENTPD1, EOMES, EPB41L3, EPS15, ERAP2, ERG, EVI2A, EVI2B, EVL, FAM114A2, FAM170B, FAM43A, FAM78A, FASLG, FBP1, FCAR, FCER1G, FCER2, FCGR2B, FCHSD2, FCMR, FCN1, FCRL3, FCRL5, FERMT3, FES, FGD2, FGD3, FGL2, FGR, FKBP11, FLT3, FNBP1, FOLR2, FOXN2, FOXN3, FOXO1, FPR1, FRYL, FUCA1, FXYD2, FYN, GAB3, GALM, GAPT, GAS7, GBP1, GBP2, GBP4, GBP5, GCH1, GFRA2, GGA2, GIMAP2, GIMAP4, GIMAP5, GIMAP6, GIMAP7, GLIPR1, GLRX, GMFG, GNAI2, GNG2, GNGT2, GNLY, GPR132, GPR18, GPR183, GPR68, GPRIN3, GPSM3, GPX1, GRAP, GRAP2, GTSF1L, GZMA, GZMB, GZMH, GZMK, GZMM, HCLS1, HCST, HHEX, HLA-B, HLA-DMA, HLA-DMB, HLA-DOA, HLA-DOB, HLA-DPA1, HLA-DPB1, HLA-DQA1, HLA-DQB1, HLA-DRA, HLA-E, HLA-F, HSD11B1, HSD17B11, ICAM2, ICAM3, ICOS, IDO1, IFFO1, IFNAR1, IFNG, IGFLR1, IGLL1, IGSF6, IK, IL10RA, IL12RB1, IL15, IL15RA, IL16, IL18BP, IL18R1, IL18RAP, IL21R, IL2RA, IL2RG, IL32, IL33, IL3RA, IL6ST, IL7R, INPP5D, INSL3, IQGAP2, IRAG2, IRAK3, IRF1, IRF8, ISCU, ISG20, ITGA4, ITGAX, ITGB2, ITGB7, ITK, ITM2A, ITM2C, ITPR1, ITPRIPL1, JADE2, JAK2, JAM2, JAML, JCHAIN, KBTBD8, KCTD12, KIR2DL4, KIR2DL5A, KIR3DL1, KIR3DL2, KIR3DS1, KLHL5, KLHL6, KLRB1, KLRC1, KLRC3, KLRD1, KLRG1, LACTB, LAG3, LAIR2, LAPTM5, LAT, LAT2, LCK, LCNL1, LCP1, LCP2, LEF1, LGALS2, LILRB3, LILRB4, LIME1, LIX1L, LOC728392, LPAR1, LPXN, LRCH4, LRRC8C, LRRN3, LSP1, LST1, LTA, LTA4H, LTB, LY86, LY9, LY96, LYL1, LYSMD2, LYZ, MAF, MAFF, MAL, MAN1C1, MAP4K1, MAPK1, MATK, MBP, MCOLN2, MCTP1, MEF2C, MEI1, MEOX1, MGAT1, MICA, MNDA, MOB3A, MOB3C, MPEG1, MPP1, MS4A6A, MSANTD4, MSC, MSRA, MYH6, MYO1F, MYO1G, MYO5A, MYO7A, MZB1, N4BP2L1, NAALADL1, NABP1, NAPSA, NCF1, NCF4, NCKAP1L, NCOA4, NCR3, NECAP2, NELL2, NFKB1, NFS1, NIBAN3, NIN, NKG7, NLRC5, NLRP1, NLRP3, NLRP7, NOD2, NPL, NPSR1, NR3C1, NRROS, NRXN2, NUAK2, NUB1, P2RX1, P2RY10, P2RY12, P2RY13, P2RY8, PAG1, PAQR8, PARM1, PARP11, PARVG, PATL2, PBX3, PCED1B, PCNX1, PDCD1, PDE3B, PDE4DIP, PECAM1, PHF11, PHYKPL, PIK3CD, PIK3IP1, PIM2, PIP4K2A, PITPNM2, PKIA, PLA1A, PLA2G4C, PLAC8, PLCB2, PLCL2, PLEK, PLEKHA2, PLEKHO1, PLEKHO2, PLXNC1, PMCH, PNOC, PNRC2, POLD4, POLR3GL, POU2AF1, POU2F2, PPM1M, PPP1R16B, PPP1R18, PPP3CB, PPP3CC, PRDM1, PRDM8, PREX1, PRF1, PRKCB, PRKCH, PRR5L, PSMB10, PSMB9, PSME1, PSORS1C1, PSTPIP1, PTCRA, PTGDR, PTGDS, PTGER2, PTGER4, PTK2B, PTPN22, PTPN6, PTPN7, PTPRC, PTPRCAP, PTPRE, PTPRO, PVRIG, PYHIN1, RAB33A, RAB37, RAB8B, RAC2, RADX, RAMP3, RAPGEF1, RAPGEF6, RASAL3, RASGRP1, RASGRP2, RASGRP3, RASSF2, RASSF4, RASSF5, RBM22, RBPJ, RCBTB2, RCSD1, RENBP, RFTN1, RGL1, RGL4, RGS18, RHOF, RHOG, RILP, RILPL2, RIPK3, RNASE6, RSPO3, RUBCNL, RUNX3, S100A4, S1PR4, SAMD3, SAMSN1, SASH3, SCARA5, SCIMP, SEL1L, SEL1L3, SELL, SELPLG, SEMA4D, SERPINB1, SERPINF2, SERPING1, SH2B3, SH2D1A, SH2D3C, SH3BGRL3, SH3KBP1, SHISAL2A, SIPA1, SIRPA, SIT1, SKAP1, SLA, SLA2, SLAMF1, SLAMF7, SLC15A3, SLC1A3, SLC2A3, SLC31A2, SLC7A7, SLC8A1, SLC9A9, SLCO2B1, SLFN11, SMAP2, SNRK, SNX2, SOCS1, SP140, SPI1, SPNS3, SPOCK2, SPRED1, SRGN, SSR4, ST3GAL2, ST3GAL5, ST8SIA4, STAMBPL1, STARD5, STAT1, STAT4, STK10, STK17B, STK4, STX11, SUCNR1, SUSD3, SYK, SYNE3, SYT11, TAGAP, TAP1, TARP, TBC1D10C, TBC1D2B, TBXAS1, TCIRG1, TCL1A, TENT2, TENT5C, TESC, TESPA1, TEX11, TGFBR2, TGM2, THEMIS, TIFAB, TIGIT, TIMD4, TINF2, TLE4, TLR10, TLR7, TLR8, TLR9, TM6SF1, TMC8, TMEM140, TMEM156, TMEM163, TMEM176B, TMEM71, TMSB4X, TNFAIP3, TNFAIP8, TNFRSF13B, TNFRSF14, TNFRSF17, TNFRSF1B, TNFRSF4, TNFRSF9, TNFSF13, TNFSF13B, TNFSF14, TNIP1, TOX, TOX2, TPK1, TPST2, TRA, TRAF1, TRAF3, TRAF3IP3, TRANK1, TRAT1, TRIM69, TRMO, TRPV2, TSHZ2, TSPAN32, TSPAN4, TXNIP, TYROBP, UBASH3A, UBD, VAMP1, VAMP5, VASH1, VAV1, VCAM1, VPREB3, WARS1, WAS, WDFY1, WIPF1, ZAP70, ZBED2, ZBTB32, ZEB2, ZNF586, ZNF671, ZNF683, ZNF80, ZNF831
